Paper: PMC5817197
Gene lists read by software from the paper's tables and supplementary files (Rummagene). Names were converted to human gene symbols, whatever the organism studied; row order is not kept.

Column: BMRI2018-1374565.nxml--Gene_name
Genes (5): DGAT2 IL1B IL6 DGAT1 ACOX1
